Source: Rummagene, which extracts columns of genes from supplementary tables. Genes are given as human symbols even where the study used another organism, and not in the table's order.

Genes (31): UNC5C SH3PXD2A LTK ITM2B RB1 CCDC122 DLG2 CITED2 ATRX TCP11 MAGI2 TTN BCOR NUP188 NFIB PAX3 MAN1A2 FOXO3 ASTN2 SLMAP MGA CSNK1G3 AFF3 RALGPS1 ARHGEF3 SAA1 CHP1 RLIM SORBS2 TP53 CIITA
Column: 41467_2022_30233_MOESM12_ESM.xlsx-Supplementary_Data_9-Unnamed_2
Caption: with the ARMS samples. c Top panel shows the chromoplexy event among chromosomes 6, **9**  Supplementary Data 9

Genes (31): MGA ATRX PLIN3 ZUP1 RB1 RPTOR PSMG2 NFIB G6PC3 HTRA1 RABGAP1L MAGT1 ZNF652 ACBD6 ADCY2 BCOR MPRIP ZC3H12C UACA DLG2 CFAP52 SULF2 NTRK3 FOXO3 SEMA5A ASTN2 PTPN2 EPC2 LPCAT1 TENM1 TP53
Column: 41467_2022_30233_MOESM12_ESM.xlsx-Supplementary_Data_9-Unnamed_5
Caption: with the ARMS samples. c Top panel shows the chromoplexy event among chromosomes 6, **9**  Supplementary Data 9

Genes (14): RAD51D CHEK2 EXT2 BRCA1 NF1 TP53 ALK EP300 MITF BARD1 PMS2 MUTYH SBDS RB1
Column: 41467_2022_30233_MOESM8_ESM.xlsx-Supplementary_Data_5-Unnamed_2
Caption: Supplementary Data 5

Genes (7): RAD50 PTEN CDKN2A TNFRSF18 PALB2 TP53 NF2
Column: 41467_2022_30233_MOESM6_ESM.xlsx-Supplementary_Data_3-Unnamed_36
Caption: Viral, viral integration. Source data for panels a, b are provided in Supplementary Data **3**  Supplementary Data 3

Genes (117): TSC1 WWTR1 NOTCH2 PTPRT ERBB3 SMARCA4 EPHA5 PAX5 NOTCH4 SMARCB1 EZH2 NBN RPTOR PALB2 CHEK2 ARID2 EP300 IKZF1 PRKN NRAS PTPRD PIK3CB RAD51C EED PDGFRA EGFR PIK3CA NFE2L2 AMER1 MAX EGFL7 PAK5 BLM ALK SDHA MYCN SLX4 KMT2D ABRAXAS1 NOTCH3 PIK3R2 SHQ1 TGFBR2 BRD4 TET2 MYCL INPPL1 ARID1B BRIP1 CDKN1B MED12 TNFAIP3 DICER1 KIT SOS1 AXL NOTCH1 PTCH1 RAC1 CASP8 KMT2B CSDE1 DNMT1 TOP1 ATRX PRKD1 GATA2 ZFHX3 NF1 CDH1 KDM5A PHOX2B PLCG2 MSH6 PIK3CD TERT BRCA2 PRDM14 STK11 ACVR1 PTPRS RTEL1 MSI2 GATA1 TP53 RBM10 DROSHA MSH2 KRAS MGA RB1 ROS1 ATM BCOR RASA1 CTNNB1 NSD2 STAG2 PRDM1 EIF1AX DOT1L SOX17 RNF43 AKT1 IFNGR1 MTOR ABL1 TSC2 NCOR1 CREBBP GRIN2A BRAF ARID1A CYSLTR2 PIK3C2G ERBB4 TP53BP1
Column: 41467_2022_30233_MOESM7_ESM.xlsx-Supplementary_Data_4-Unnamed_5
Caption: therapy-informing, oncogenic, or no relevant findings reported by MSK-IMPACT as defined by OncoKb (Levels 1–**4**)  Supplementary Data 4

Paper: PMC9117241
